Gene lists read by software from the paper's tables and supplementary files (Rummagene). Names were converted to human gene symbols, whatever the organism studied; row order is not kept.

Genes (24): NEDD4, DOCK1, FAT4, CPED1, HEG1, EEA1, ELK3, AFF1, FCHO2, MPDZ, ITGA1, ZFPM2, RBMS3, PARD3B, PPP1R12A, TTC28, CREBRF, BICC1, SLIT2, FBN1, ADAMTS12, CACNA2D1, BMPR2, TEAD1
Column: 41598_2019_Article_54282.nxml--Gene
Caption: infiltration. As expected, all genes exhibited a significant positive association with stromal infiltration (Table **2**)  The ZEB1 transcriptional program is inversely associated with immune activity in breast tumorsHEG1RBMS3FBN1ZFPM2FAT4SLIT2ELK3BICC1CPED1ADAMTS12ITGA1CACNA2D1BMPR2TTC28NEDD4TEAD1EEA1CREBRFPARD3BFCHO2AFF1DOCK1PPP1R12AMPDZ

Paper: PMC6882801
